Gene lists read by software from the paper's tables and supplementary files (Rummagene). Names were converted to human gene symbols, whatever the organism studied; row order is not kept.

Genes (8): ENOX1 EP300 ESR2 GRM5 LRFN5 MMP9 MTHFR SLC6A3
Column: mmc1.docx-7-Nearby_gene

Paper: PMC11417526
